Gene lists read by software from the paper's tables and supplementary files (Rummagene). Names were converted to human gene symbols, whatever the organism studied; row order is not kept.

Genes (2117): AP1M1, PSMD7, ARPC1B, DNAAF10, PALM2AKAP2, SYNE2, BIN1, PDLIM7, BOD1L1, STXBP1, DDX10, ATXN2L, ACIN1, TOMM40, DNMBP, PTK2, SAMM50, USP7, CLUH, ARL1, PRIM1, EPRS1, ATP6V0A4, SCCPDH, FBXL6, MRPL39, MAPK1, TOMM70, SQLE, SCAMP2, ACTR1B, PDHB, CSPG4, RPL9, NPC1, PNP, WARS1, ZNF326, XPO1, CIRBP, HMGA2, GLS, SNRNP40, ACP1, TELO2, SPAG9, EEF2, AP2M1, RPL7A, KIF1B, PRKCSH, ELP1, NASP, CD55, CCT2, ATP2B4, RPP25L, HAUS8, ZNF592, HGH1, SRBD1, PRPS1, MYH9, GLG1, NCDN, PPP5C, ERLIN1, NCSTN, NT5E, TACC3, VCP, PEF1, DHCR24, VAT1, GNB2, PAF1, PPFIBP1, CCDC86, AIMP1, DYNC1LI2, MLEC, GON7, PIK3C2A, BIRC5, EIF4H, BUB3, DHODH, EXOG, SNRNP200, LSM7, HACL2, OXCT1, SAFB, MCCC2, DUT, GALNT7, NUCB1, PEX14, GPX1, RPL30, EIF2S2, PRKDC, YBX1, BIRC6, NT5C2, NUP62, IGBP1, HELLS, TRIM59, SHMT1, PLCB4, PWP2, GRHPR, DOP1B, EIF5, DNAJB6, ACTN1, MTX2, CTSA, DDX18, PURB, BAG3, LACTB, HNRNPA1, TXNDC9, PIGS, EPS8L2, ADD1, DCPS, DYNC1LI1, ZFP91, MYH10, NDUFA10, PTDSS2, TUBA1B, GRN, TOR1AIP2, TRMT10C, NAMPT, XPO6, NEU1, MCM7, CFAP298, STAT2, FHOD1, AARS1, NDUFS1, CHORDC1, SUGT1, TUBB2B, SMARCC1, ANKFY1, ATP6V1A, AP3B1, BRIX1, TRIP4, COL4A2, PAFAH1B2, HDLBP, UTRN, KPNA2, IPO5, XPNPEP3, NOSIP, FAM3C, CTSD, COG2, HLA-B, GSPT1, WASF2, ATP5PD, ELOF1, SPTBN1, RAB7A, SCARB2, MT2A, SLMAP, LRRC1, SCFD1, LDLR, MFN2, ENO2, TNPO1, CLPX, TFG, ITCH, PPA1, IST1, PPWD1, APMAP, PLS1, RAD21, NELFB, NUP205, PPFIA1, ITGA4, NDUFS2, RPS15, GIPC1, CLPB, PURA, RBM14, PACC1, ILF2, ZNF24, DDX21, TIMP3, DSG2, ANXA1, UBA2, FLNB, ZFR, PPP2R1A, MCMBP, RPS27A, AXL, OCLN, DNAJC8, RACK1, NONO, SRP54, ATP1A1, RAB3B, NUTF2, MACF1, MDH2, MICALL1, SPTAN1, PIK3R4, HSPH1, GCDH, ACTR2, TOP2B, GALNT2, SLC4A7, DNM1L, HMGCS1, INTS6, RIN1, DDX3Y, RSL1D1, MYL12B, NF1, LRPPRC, MME, ROCK1, ALDOA, AHCTF1, ASNS, PKN2, RHOG, USP13, PDE12, LMNB2, HLA-A, TPRG1L, GNB1, ERP29, PDP1, OSBPL8, UCHL5, ZNF512, RTCB, NOTCH2, UBR7, BAZ2A, SUZ12, CNOT12, SSR1, PPM1G, DHX37, SUPT16H, MRC2, XPNPEP1, DDX55, MLLT11, MRPL21, MOXD1, EGFR, TTC1, GPD2, ZMYM4, MCCC1, FBN1, RPL3, IGF2BP2, XPO4, DLG1, CCDC22, TPX2, ETF1, CAD, PAFAH1B1, KNSTRN, UBE2N, ITGB5, HNRNPK, POLR3C, RCC1L, RO60, SYMPK, SEC31A, PRDX6, RAD23B, PDXK, LEMD2, HBS1L, BTF3, PCBP1, PSME4, HMOX2, DST, PFKL, PMPCB, CANT1, ABCF1, USP5, CCN1, FRYL, NT5DC1, SYNM, ANXA6, PDS5B, PRPF19, TJP1, CPT2, AKR1A1, G3BP2, BLVRB, ARHGEF18, MED12, ERBIN, MRPS35, SAR1B, ADAM17, HIGD1A, RELCH, TXNDC15, CRYZ, YARS2, YLPM1, MCM3, PSMA5, NIBAN2, COPS5, LMF2, CLIC1, STAU1, PRC1, PSPC1, STAG1, TBCB, POLR1G, ABCD3, SERPINB2, THOP1, LMO7, ARHGEF2, PDPR, COPA, LYAR, COX6B1, HECTD1, NDUFA3, DKK1, MICU1, SAE1, AIFM2, CALD1, NDC1, CORO1C, VAPA, RANGAP1, MSN, PPP1R12A, VDAC2, BROX, DPF2, RCC1, PRKAR2A, PARP4, VPS51, UBASH3B, EIF2S1, AKAP1, PARP1, LRIF1, MIPEP, USP19, LAMC1, HNRNPA3, ACSL3, CEP170, FNDC3A, PLXNB2, PLEKHA7, IQGAP1, POLR2C, YKT6, LRRC47, AP2A1, ADPGK, PGRMC1, RCC2, KARS1, ZNF638, MBLAC2, IDH3B, POP1, TNPO3, UHRF1, BCL7B, HARS1, YWHAH, GOLGA4, CDKN2AIP, CAPN2, PPP4R3A, WDR3, PPP2R3A, ACTR3, PSMD8, AARS2, RNH1, DCPH1, STAT3, NRBP1, WIPI2, AGPS, COPS4, FHL2, AMFR, LAS1L, IPO7, NEDD1, SWAP70, MRPS9, SPART, XPO7, NCAPG, RPL12, SPATS2L, BASP1, MRPS2, INF2, VPS35, ABCB7, WDR77, ITPRID2, UGDH, TOM1L2, MTHFD1, TFPI, KATNAL1, TBL3, VRK1, CYC1, CNTNAP1, AP2A2, DDX52, PDLIM1, WRAP53, KRT18, APEX1, PPP2R5D, PRPF6, SCP2, TRMT1L, ANXA5, PSMD11, ODR4, TSNAX, ZCCHC8, ATL3, GEMIN4, IFI16, TMEM245, ETFB, HINT1, PLK1, UBA3, YWHAB, CPSF3, ATP6V0D1, TENM3, CYB5R3, AP3D1, TTF2, ESF1, GET3, ME2, SPTLC1, DARS1, PUM3, CLSPN, GTF3C1, RSRC2, BAG6, APOO, ARPC5, SYNCRIP, FEN1, EXT2, PIGK, OGFOD1, ATAD3A, GAPDH, CHMP4B, UXS1, RBM15B, GBP1, ANO6, SMC1A, NSMCE3, CLPTM1L, MYEF2, KPNA4, LLGL1, RPL5, NARS1, FOCAD, IARS1, TTI2, EIF4A3, ERCC6L, CEP131, DCTN4, RAB1B, FKBP8, CAMK2D, ATP5PF, RSPRY1, DIS3, NGLY1, BCLAF1, CTCF, CNOT3, RANBP2, FANCD2, PKP2, RPS3, CHD4, PTPN1, CFAP20, UBE2S, STX6, DYNLL1, NOC3L, NUDT5, CASP4, CCT8, USP14, APRT, PLAUR, SUPT5H, MYO1C, CDKAL1, EPB41L2, KANK2, SLC25A24, RBM4, ATP2B1, GSDME, LIMA1, SPECC1, TONSL, FAM114A1, VASP, ADAMTS1, MCAM, DNAJC16, YAP1, PRDX4, NCLN, KIF4A, AP1B1, POLA1, NEXN, CDCA2, OTUB1, DHX15, TSR1, VEZF1, RFC5, PSMC3, SF3A3, PSMB4, ECI2, FASTKD5, RRP1B, SMN1, NSFL1C, DIAPH3, CDYL, SLFN11, PSMD2, PEG10, PMPCA, VPS33A, PGP, EVA1B, OGDH, SACM1L, HSPD1, SF3B1, PPP6R3, TLN1, NR2F2, CDK12, LMAN2, AKR1B1, GBF1, SEC23A, HTT, VPS53, MAP2K1, HSPA8, ALG9, ARHGAP1, PTPN11, DLAT, ALYREF, VAMP3, HNRNPH2, XRN2, MED1, NHLRC2, SYAP1, HSP90B1, PRKCA, EMD, DPYSL2, KPNA6, NAP1L1, MBOAT7, HNRNPH3, RETSAT, SLC39A14, NAA15, MAP7D1, TUBA1C, UFD1, SPTLC2, SENP1, DCTN1, ERH, SMARCB1, TXLNA, ZW10, POLR1A, MYO1B, SRI, CWC27, STIP1, RAPH1, METAP1, EMC7, SF3B2, PLOD2, DIDO1, PSMC5, SF1, COX11, NUP133, MRPS30, PSMF1, MEPCE, MOGS, BZW1, LYPLA1, WDR62, EIF4G1, UPF1, COL12A1, MAP1S, ITGA7, SLC35F2, NIPBL, SLC5A3, SSR4, AP3M1, RPN2, WDFY1, FH, PYGL, L1CAM, DNAJA3, NR3C1, HSD17B4, DDX5, EPS15, EPHX1, LRP1, PDXDC1, CCT3, MGME1, ASCC3, PSMB6, NDUFA8, TMEM115, CEBPZ, LGALS1, JUN, CCT6A, EDC4, CALU, NAPG, MON2, TMEM43, RPAP1, NUP88, AASS, MT-CO2, POLA2, MAVS, COPB2, IDH3G, EPN1, ELOC, SURF4, VRK2, BOP1, ASCC2, FKBP9, OLA1, UTP3, MPI, RRP8, APP, BET1, ZC3HAV1, PDIA4, RBBP7, RRAS2, DNAJC11, WDR1, DNAJC9, MYO6, TNPO2, DSP, GTF3C2, FKBP3, RNMT, LIG1, LYPLA2, FNDC3B, ERGIC3, PGRMC2, RPS7, RHOT2, RPS5, CDH4, SLC25A11, RNASEH2B, TIMM17A, UBE2I, NUP98, GTF2I, HS2ST1, CCDC88A, JPT1, TPR, NSDHL, DDX23, SLK, CKAP4, RRBP1, PREP, PSMB2, PKM, GSTO1, ARHGEF10, RPA1, MRPL28, MID1, GYS1, ADK, HNRNPM, CALR, HSPB1, TRIP12, RANBP1, MARCKSL1, GTF3C3, RAD23A, ETFA, OPA1, YARS1, FASN, CD44, SCRIB, ECT2, PDCD10, RPSA, MAPK7, ZC3H8, ABHD16A, CUL1, RCN1, CHAF1B, HDAC2, ENPP1, ARMC6, TRRAP, PARVA, ANKHD1, RAI14, WIZ, ARPC2, CUL2, UBR2, SCAF4, RPS8, LARS1, PFKM, TSLIG3B, SLC4A2, TCEAL3, SHCBP1, IQGAP3, NOA1, RREB1, MSH6, NPC2, UBXN6, FUBP1, PUM2, PCM1, NUP153, MCFD2, PGM1, MBD3, USP10, HNRNPAB, PRDX3, CACYBP, MYBBP1A, RFC3, VDAC3, SUGP2, ECHDC1, CAT, OAT, C1QBP, CSTF2, CBX8, DBNL, SEC24C, SLC1A5, RBM8A, COPB1, RBBP4, P4HB, NRF1, SF3B3, HNRNPA2B1, GEMIN2, ABCD4, NSUN2, COPG2, PDCD11, TSPO, PSMC4, CHD2, MPP1, RIOX2, BPNT1, ZNF185, LMAN1, CRKL, ITPR2, MRPS27, STIM1, SMARCC2, CPNE3, UBE4A, ATXN10, EXOC5, WFS1, PTPA, NCAPG2, EIF3H, BAZ1B, NSF, YIPF5, LSS, APPL1, BMS1, DYNC1H1, MKRN2, PIK3R1, TARS1, ZEB2, RBM25, GFM1, KCMF1, CYRIB, PREPL, KDM3B, CNN3, EIF3G, GALE, PSMA6, LOXL2, NUMA1, ACLY, YIPF2, ARHGAP17, SPCS2, KPNA3, CTTN, SEC13, SEC24B, AHCYL1, GOPC, NPLOC4, UBLCP1, SNRPA1, PYGB, RMDN3, ARHGDIA, TNS1, KIF5B, DDX1, EIF3D, TGFB1I1, MAGED2, GMPS, ANLN, DDX3X, SMC2, MTA1, HNRNPR, EMC2, PTPRF, CHD1, HTATSF1, RPL4, RPL8, HNRNPD, SMCHD1, DDB1, ITPR3, PSMA2, C8orf33, U2AF2, PBXIP1, ANAPC7, KIDINS220, YIF1B, LAMTOR1, SEC23B, CTSC, VPS37C, SRPK2, IK, IFT25, MRPS17, ITGA1, NCAPD2, ACAA2, NCKAP1, USP33, TOP1, HCCS, WDR11, P4HA1, PSMC6, ARHGEF1, UBQLN1, CDK13, NCOA4, CHLSN, EWSR1, TFRC, GRSF1, KIF20A, ECD, RPS17, NELFA, DDX20, PTCD3, NDOR1, GJA1, SHKBP1, B2M, KIF21A, OSBP, RNPEP, AAAS, CTNNA1, EPG5, STK10, MTDH, CALML5, RUVBL1, RNASEH2A, THOC2, PPP3CA, CTIF, LRRC40, HK1, RRM1, ATAD2, ITGB3, TM9SF2, MET, CCDC9B, HSD17B12, PGM3, SF3B4, CS, APOBEC3B, TAPBP, SEPTIN10, WDR75, LBR, NAALAD2, SMARCE1, RPLP1, GLIPR2, DRAP1, EXOC4, XPOT, USP24, VCL, DUSP3, UBR1, TAF5L, PTPN23, EIF2D, ALDH2, LRRFIP1, PA2G4, CNOT1, TRIM56, NEK7, PRRC2A, UBXN1, CAPRIN1, MCM5, ARF1, ALG11, ZMYM3, NNMT, EIF4B, PEX3, C2CD3, TMEM209, TIMP2, CD81, HNRNPU, CAVIN2, HNRNPL, NCEH1, SIPA1, FLOT1, NEDD4, TAF15, TOP2A, DHX9, CCT5, MORC3, WAPL, MAPRE1, LETM1, PFN1, PSEN1, SEH1L, MDN1, UBAP2, POLR1C, STRN3, SCO1, OXSR1, ITGAV, RFC4, DNAJC5, RPL11, RCN2, PLEKHA5, STRN4, WDR43, TYMS, RBM39, MYOF, TKT, TPP2, TOR1AIP1, ACTN4, ACAD9, MAT2A, CUL5, HERC4, CDC42EP3, RAD50, UFL1, WDR70, CAND1, RETREG2, RBM19, CKAP5, ERO1A, IRGQ, TWF1, SLC4A1AP, CNNM4, ARF6, ILF3, FERMT2, BRAT1, LEMD3, NQO1, FBXO38, QRSL1, ELOB, PES1, HNRNPA0, SPTY2D1, TUFM, RSU1, TOMM34, MACROH2A1, NOC4L, CDK5RAP3, GOLGB1, GOLGA5, LMNA, SPATS2, SRM, PIGT, ESYT2, SNAP23, SEPTIN9, BUB1B, SCPEP1, GLUD1, NDRG3, COL5A1, SIN3A, UBA1, LPP, WASHC4, SDCBP, ATP2A2, FLII, MAP2K2, FOXRED1, CPD, SART1, SERBP1, LTA4H, DHX30, CNN1, BUD23, AP2B1, PIK3C3, BCAT1, COL1A1, PSMD12, DICER1, IGSF8, ZNF384, SLTM, BSG, HSD17B10, TRAM1, MAN2A1, EPS15L1, EHD1, MMS19, UMPS, SFXN1, HEATR5B, GOT1, FKRP, CLASP1, CDK1, EIF2B4, COPG1, TSFM, ASPH, SAMD4B, ACTR10, RAP1B, ADSL, CDC20, CSNK2A2, RECQL, HTRA2, SEPTIN7, SGTB, TMX2, ACOX1, SEC16A, TMEM214, MXRA7, GRB2, TPM4, DDX27, CAP1, THADA, KHDRBS1, PLRG1, RTN4, ANKLE2, SMPD4, EHD4, NOP56, TMPO, EPHA2, SLC9A1, STXBP2, RIOK2, GCC2, IGF2R, DDX54, CYFIP1, ENAH, LZIC, EIF4A1, RRP12, BABAM1, GNB4, PDIA3, DAG1, YY1, GTF2E1, ECPAS, COX5A, THBS1, USP47, GDI2, CDK6, PQBP1, NUFIP2, LARP4, CORO1B, P3H3, ABCC4, IPO9, CHAF1A, PBK, PTRH2, CCDC47, TSPAN4, FLNA, YWHAG, HMGB3, ALDH18A1, KTN1, UQCRC1, SLU7, BTF3L4, ITGA5, MRPL1, ACSL4, RPL22, POGZ, STX3, MATR3, ARHGEF40, GPX8, PABPN1, LRRC59, PHGDH, GLA, TM9SF3, FASTKD4, SNW1, ZMPSTE24, SPNS1, ARHGDIB, SEC63, LMNB1, STX7, BCCIP, ADAR, UTP20, VARS1, DNM2, FUBP3, FKBP4, ROCK2, EPHB4, DR1, CSE1L, TMED5, GATD3, HIKESHI, MPHOSPH8, SPG21, STOML2, SORD, UBR5, XPO5, ZFYVE16, MDC1, PEX19, CANX, PSMA1, SUN1, MKI67, LNPEP, YWHAZ, CLNS1A, EMP3, SND1, SMG8, UBAP2L, HARS2, RAB11A, PRRC2C, PFKP, PABPC1, GPR107, KPNB1, PBRM1, LPCAT2, PRMT5, ETS1, FDPS, CAPZB, TM9SF4, SLC3A2, GNAI1, RARS1, CHID1, TXNL1, EEF1B2, UBQLN4, PPP2R2A, AKAP12, HAT1, STX4, SEL1L, ATAD3B, EIF3L, SLC25A29, ALDH1B1, TAGLN2, RALGAPB, CALM1, PLS3, GOLGA2, ZC3H18, DDX42, NOP2, NDUFB11, EIF3E, RPN1, AHNAK, NSD2, TAP1, SHMT2, LCP1, SMC4, HSPA4, URGCP, SET, P3H1, EEF1G, HCFC1, PLCB3, TPT1, FXR2, TUBB8, DHX57, MRPL46, SCAF11, CAV1, XRCC5, PPAN, MRPL44, MRPL54, ALDH7A1, NUCLEOLIN, NPEPPS, TARDBP, ATP1B1, SMAD4, HSPA9, NBN, SHC1, SH3BGRL3, PDCD6IP, DPP9, SLC25A22, TCERG1, HAX1, MVP, EXOSC8, PLAA, ZNF281, INPP1, ELAC2, NAPA, PAIP1, HNRNPUL1, DDX17, BCL2L13, HSPA13, AFG3L2, PPP4R2, PRKAA1, UNC45A, SLC25A46, XPC, PLOD1, GUF1, ACADVL, HP1BP3, TMED7, CCT4, LYN, PELP1, XRCC6, PGD, CDH2, POR, NCBP3, RRP9, ABHD12, TSPYL1, HSP90AA1, USP9X, SLC44A2, PSMD5, ACSL1, GNAI3, HNRNPF, PPP6R2, DDX24, PFAS, MEAK7, CNPY3, LSG1, PACSIN3, NUP85, SMS, ALG2, FAT1, ENDOD1, SLC12A4, CDK5RAP2, EIF6, STX5, TMED9, NAT10, IMMT, GANAB, GNPAT, EXOSC10, UBE2C, RPS6KA1, PSMD13, MT-CO1, TPP1, COPS8, WDR36, NAE1, GTF2H1, SCAMP3, NKRF, NFXL1, STAG2, FTSJ3, PSAT1, RUVBL2, ASAP1, UHRF2, CTNND1, PLOD3, PPP1CB, GDAP1, HDGF, NUP188, RHOA, TRIP6, NUP155, TMEM165, SMG9, DDX50, WDR82, SEC62, HNRNPH1, NDUFB2, PRKCI, GZF1, MRPS22, ECI1, ACTL6A, HSP90AB1, WDR33, PI4KA, HADH, UBA6, PRPF40A, PLSCR3, NUCB2, EIF3F, GNA11, PUF60, CLGN, COMT, SPAG5, PDE1C, NACC1, AHSA1, MED23, NUP42, PTPRG, CDC37, H3C1, KRI1, HDAC6, TUBB6, HK2, IPO11, H3-3A, SAFB2, NANS, CRIM1, ATP5F1B, ITGA6, ARPC1A, DNMT1, ACBD3, FBN2, NUP93, PARK7, SRP72, PGLS, IBA57, PXDN, CNOT2, CBX3, VAC14, ATP6V1B2, UBQLN2, STAT1, UBL7, SNF8, PWP1, NCAPD3, CNP, NNT, PEPD, HNRNPUL2, NOL6, GEMIN5, PPIP5K2, MESD, ARID1A, ECSIT, TXNDC5, PPP4R1, SERPINH1, MICOS13, RIF1, USP11, EXOC1, TSLIG3A, STOM, COG4, ZYX, OS9, UAP1, GLO1, SSRP1, EIF3J, HYOU1, TTI1, PDIA6, SERPINE1, VTA1, TPI1, EXD2, UQCRC2, RPS4X, TRAF2, EXOSC6, RACGAP1, PTBP1, GPN1, MCM4, WDR48, AKAP11, ZC3H14, PHF14, HNRNPDL, RAB35, NHP2, DDRGK1, FXR1, TCF12, GNAS, DDX39A, RPS14, CCAR2, VPS16, PPAT, LDHB, PCNA, FADD, TACO1, CAPZA1, ACAT2, TIAL1, ENOPH1, GOLM1, EIF3M, COPS9, PDHA1, POLR1E, DCAF13, MFF, SORT1, LONP1, NOL9, HADHB, MIA3, CTPS1, YWHAQ, IMPDH2, RSF1, FADS3, TRIM25, TUBB, GART, SLC30A5, CLIP1, HSPBP1, GBA1, CHERP, TBCD, HEATR1, CADM1, POLR2B, M6PR, STRIP1, DIAPH1, CAPN5, CNPY4, GNAI2, FAM91A1, EXOSC3, NUP50, UBE4B, NDUFV1, LCMT1, EIF3I, PNN, PPIA, CLCN7, ECE1, HDAC1, UBE2G2, WNT5A, NUDCD1, RABGEF1, ARMCX2, EIF4G2, NLE1, USP15, EIF3B, FAM111A, GFRA1, QPCTL, SEPTIN11, CASK, SPRYD7, CAVIN1, LMAN2L, RRS1, EPB41L5, PHLDB2, DIABLO, CGAS, PREB, TUBGCP3, SRP68, PEBP1, SP100, TTC4, NECTIN2, IPO4, LAP3, ITGA2, FUS, CPNE1, NXF1, NUBP2, SLC25A3, KAT7, VIM, UBXN4, WDR74, DNAJA2, MGRN1, ZNF687, KHSRP, ESYT1, ABCB10, EIF2A, PPME1, TRIP11, ACACA, RPL17, METTL13, NRP1, MSH2, DFFA, KIF23, TMX1, SAAL1, TCEA1, AGFG1, NUDT21, B3GAT3, BAD, NUP214, OGT, ESD, CDC42BPB, PSMC2, ARFGAP1, MRPL37, CYB5B, NSA2, UBE3A, ATG9A, MRPS18B, ITGB1, DNAJB11, ZC3H15, PGM2, CLCC1, SLC25A20, OGA, CXADR, CD2BP2, APEH, DDX19A, NOP14, TOMM20, HSPA4L, GRWD1, RAB5C, URB2, TP53BP2, ANAPC1, TMOD3, ALCAM, LDHA, GTF3C4, STAM2, HERC2, CHPF2, PPP6C, P4HA2, H3C15, PLCG1, FAM8A1, PAICS, BLM, ACO2, PICALM, COL5A2, VDAC1, RPL10, VPS4B, EIF2B5, RFTN1, ZFHX4, TEAD1, ELMO2, NFYA, NIFK, CNN2, MTREX, EIF3A, UGGT1, EIF4ENIF1, SACK1D, NAP1L4, COMMD1, RHOT1, CDC42, MOB4, ARK2N, MAP1B, DRG1, KIFBP, CDC27, SUN2, HIBADH, DPP3, EMC1, PPP6R1, SMARCA5, CYP51A1, GORASP2, EHBP1L1, HUWE1, DDX39B, RBMS2, POLD1, ACO1, ADAM9, DYNLL2, UBE3C, RAB32, DDX46, HEXB, PTK7, FSTL1, ADPRS, NPM1, NCBP1, MFN1, FLNC, INTS3, MRS2, CCT7, MARCKS, CUL4B, TSC1, F11R, CTNNB1, SNX18, ABCE1, RIPOR1, DDX6, TRIO, RNF114, MATN2, MYO1E, COASY, DNAAF5, RBM42, MRPL52, VPS4A, PACSIN2, RDH14, SFPQ, KIF11, ITPA, TBCE, BLMH, RANBP6, AIMP2, TOE1, KIF2A, CRELD1, DYNC1I2, FMN2, CLPTM1, TUBB3, FAM120A, B4GALT1, PCBP2, CHMP5, IGHMBP2, MTA2, NUDCD3, LTN1, PXN, QRICH1, SCYL1, AGK, ALDH9A1, H4C1, CD99, XPA, YWHAE, RFC1, AP1G1, MRPL38, UTP18, PSMD3, DESI2, RPA2, COPE, PPP1R14B, MTAP, BPNT2, PGAM1, SNRPD3, GSK3B, EIF4A2, TACC1, PANX1, PHIP, SPOUT1, AGPAT1, POLR2A, HSPA14, RPLP2, MAP4, SRRT, SIPA1L1, KIF2C, KIRREL1, SFXN3, GAPVD1, GOLIM4, PGK1, DHX36, PPT1, XAB2, PAWR, MCM3AP, TWF2, S100A11, MYO9B, CAPN1, ATP5F1A, TMX3, DNAJA1, DNAJC13, EFTUD2, CDV3, PNPLA6, DNAJC10, ATL2, DHX29, NDUFV2, TRAPPC8, PBDC1, DDAH1, SCAMP1, TXNRD1, MRFAP1, UBR4, EXOC3, CIAO2B, ACTB, NVL, SSR2, GSS, GALNT1, NPM3, PDS5A, EEF1D, YBX3, EIF5B, CAP2, METAP2, DHRS7, GCN1, DDOST, PSMA4, ATP1B3, ATP6V0A1, SLC38A2, SURF6, FN1, SYNE1, CAPNS1, PSMB7, PAPSS2, IFITM3, MSTO1, WDR12, NOB1, CEMIP2, AKAP8, MAPRE2, LRCH3, LARP1, TRIM28, CUTA, TBL1XR1, ENO1, AFG2A, CSTF1, RAE1, HMGB2, TP53, MRPL4, VMP1, DBT, GLOD4, POLD2, VCAN, ASF1B, PPP4C, EIF2B3, BCAM, BYSL, HSPA5, HSBP1, RPTOR, CSDE1, API5, QDPR, NOL10, DBN1, POLRMT, NFKBIE, DNAJC7, PCNT, TCF20, SKIC8, TMEM40, PSMD10, ASF1A, RIC8A, ARMC1, INTS1, STAU2, JUND, STRAP, GTPBP4, ARMCX3, PSMD14, SEMA3C, ARMCX1, MCM2, TCP1, SON, CLIC4, BCAS2, PRKACA, MRPS31, UFSP2, TSC2, GSN, FAF2, GRAMD2B, CFL1, RAB3GAP2, HLTF, MEMO1, TTC27, SH3KBP1, TIMELESS, CBX1, CYB5R1, ATIC, ADAM10, CARS1, ZPR1, NOL11, COPS3, CSNK2B, AAGAB, BZW2, GOT2, TMF1, FSCN1, VPS50, TANGO6, SART3, SRRM2, THRAP3, DAB2, NCAPH, FMR1, NME1, TASOR, ARFGEF2, CDC5L, SQSTM1, GNL2, NMT1, PLEC, ANKRD13A, SDHA, TOMM22, HADHA, IARS2, HNRNPC, USO1, DLST, TP53BP1, PSMD1, MGST3, RAVER1, CDC42EP4, GDI1, NUP107, HAUS6, PLIN3, PAK2, RAB11B, WDHD1, LAMB1, POLDIP3, RBM3, GPI, CLTC, ATF6B, GIT2, SUPT6H, MBD1, CAST, LARS2, ERCC2, RPE, PRPF3, B4GAT1, ME1, FIP1L1, MED19, NDC80, NUP160, ERGIC2, GSK3A, STXBP3, MMGT1, HMGB1, DOCK7, PRPF8, CTNNBL1, NBAS
Column: aging-13-203448-s011.xlsx-venn-Common_Genes
Caption: in both conditions. The detailed data on the proteome profiling is presented in the **Supplementary Table 10**

Genes (71): MFN1, TFEB, MFN2, TOMM5, CSNK2B, FIS1, CITED2, BCL2L1, BCL2L13, USP8, BNIP3, GABARAPL1, E2F1, RRAS, TBC1D17, TOMM7, EIF2AK3, TSC2, MAP1LC3B, UBB, SQSTM1, SRC, RELA, BECN1, RRAS2, GABARAPL2, MITF, SP1, TOMM40, CSNK2A1, NRAS, PGAM5, JUN, ATG9A, ATG13, RPS27A, CLEC16A, AMBRA1, FUNDC1, RHOT2, CSNK2A2, TBK1, MAPK8, ATG5, BNIP3L, TFE3, PINK1, MAPK9, HIF1A, OPTN, TBC1D15, HRAS, TAX1BP1, ATF4, VDAC1, TOMM70, RNF41, TP53, ATG14, UBA52, USP30, KRAS, TOMM20, MTERF3, UBC, FOXO3, CALCOCO2, RAB7A, ULK1, NBR1, RHOT1
Column: aging-13-203448-s010.xlsx-mitophagy-assoc-Gene_ID; aging-13-203448-s010.xlsx-mitophagy-assoc-Gene
Caption: involved in several mostly affected KEGG pathways. For a more detailed info, see the **Supplementary Table 9**

Genes (345): RAF1, AKT1, PIK3R3, NBR1, LAMP2, RAB1A, GBA1, TRIM65, VPS16, MAP1S, ULK3, CHMP6, DYNLL2, ABL2, VPS36, WDR24, PLEKHF1, ERN1, TRIM13, ATP6V0E2, EIF4G1, ANXA7, EIF2AK4, VPS4A, RUBCN, MTMR3, PRKACA, RRAS2, UBQLN4, IFT88, MAP2K2, DAPK1, QSOX1, LAMTOR4, CAPN1, STAM2, VPS35, PHF23, RAB24, CALCOCO2, MET, ATP6V1B2, HTT, MFSD8, ATP6V1E1, MFN2, HMGB1, MCL1, ATG14, RPS6KB2, ATP6V1C2, NPC1, SNAP29, VPS37C, RAB3GAP1, BECN1, IFI16, EP300, TMEM208, MAP3K7, BAD, CLEC16A, VPS26B, BNIP3L, FYCO1, SNX6, RPS6KB1, ATG9A, TBC1D12, LRSAM1, CHMP7, USP13, STAM, ATP6V0E1, ITGB4, PIP4K2A, SH3GLB1, SNX14, UCHL1, ARSB, ATG4D, NEDD4, ABL1, MAPK3, TFEB, CTSV, MVB12A, FNBP1L, VDAC1, VPS28, RRAGB, TP53, ATG16L1, VCP, EXOC1, POLDIP2, LAMTOR1, AKT2, DAP, VTA1, EVA1A, VPS11, SCFD1, STK11, MTOR, PRKAB1, EPM2A, LARP1, SUPT20H, ATG5, PPP2CA, ADRB2, AKT1S1, VPS37A, TBC1D14, TP53INP2, NPRL2, BNIP3, CLN3, TMBIM6, WDR6, KRAS, CHMP4A, TBK1, TSC2, SESN2, HDAC6, ATP6V1C1, SIRT2, FLCN, CAMKK2, PPP2CB, ATP6V0D1, ATP13A2, DRAM2, VPS25, HSPB1, PAFAH1B2, ATP6V1H, RAB3GAP2, TPCN2, UBB, C19orf12, CASP3, ATP6V1D, ATP6V1A, UBA52, CHMP3, WASHC1, ATP6V1G1, SNAPIN, RAB12, HIF1A, CISD2, RALB, TRAF6, SQSTM1, MTERF3, SIRT1, TP53INP1, MLST8, CAPNS1, P3R3URF-PIK3R3, FEZ2, WAC, EXOC8, SNF8, CHMP4B, PRKAG1, TRIM8, EMC6, PARK7, RRAGA, PINK1, TBC1D17, MTDH, MFN1, VPS4B, RNF5, IKBKG, TLK2, MTCL2, NPRL3, NRBP2, PRKAA1, UBQLN1, EXOC7, TOMM70, WDR45, WIPI1, PIP4K2C, PIK3CB, STBD1, MTM1, PIM2, USP10, GSK3B, SRPX, ENTPD4, VPS41, RRAGC, SCOC, RGS19, EIF4G2, RAB1B, IRS1, GABARAPL2, PSEN1, TSG101, IGBP1, LAMTOR3, TCIRG1, ATG10, TOMM20, STX12, RAB7A, TPCN1, EIF2AK3, VPS33A, SNX32, UBC, PRKAB2, RAB5A, MTMR14, RRAS, HGS, LAMTOR2, ATP6V0A2, TMEM59, UVRAG, MAP2K1, OSBPL7, LIX1L, ZFYVE1, RPTOR, WDR45B, MAPT, CHMP2B, CTSD, PRKACB, PRKAG2, LARS1, RPN2, RPS27A, HERC1, TOMM7, PIK3R1, PRKCD, ATP6V0A1, RB1CC1, RNF41, TOMM5, RHEB, SMCR8, CTSL, ATM, NRAS, VPS51, MAPK9, PACS2, PSAP, VPS18, CDKN2D, MCOLN1, ATG101, ATG16L2, TOMM40, TMEM230, SH3BP4, GOLGA2, TRIM21, VPS26A, BCL2L1, STX17, AMBRA1, HMOX1, MAP1LC3B, TICAM1, GAPDH, CHMP2A, ULK1, EXOC4, ATG13, ATG2A, PLEKHM1, DRAM1, LAMP1, WIPI2, PIK3R4, DEPDC5, SNX5, RNF185, XBP1, GABARAPL1, HRAS, PRKD1, NRBF2, ATG4A, PIK3CD, PLK2, TBC1D5, VTI1A, ZC3H12A, SUPT5H, EPG5, TBC1D25, DAPK3, KDM4A, LAMTOR5, DYNLL1, MAPK8, CDKN1B, ATG4B, MTMR4, EI24, MTCL1, PIK3C3, OPTN, VMP1, TRIM5, KAT8, TAB2, ATG7, LZTS1, PIKFYVE, ATP6V0B, ILRUN, TSC1, CDK5, USP33, VPS39, PIP4K2B, ATG3, BOK, PDPK1, TM9SF1, TOLLIP, IGF1R, SMURF1, IFT20, ZKSCAN3, PIK3R2, BNIP1, CTSB, EIF2S1
Column: aging-13-203448-s010.xlsx-autophagy-assoc-Gene_ID
Caption: involved in several mostly affected KEGG pathways. For a more detailed info, see the **Supplementary Table 9**

Genes (344): CLN3, SNX14, SCOC, PRKAB1, PIK3R1, LARS1, NPC1, NRAS, RGS19, PIP4K2C, EIF2AK4, XBP1, SNX32, MAP1S, VPS28, STX17, VPS4B, TRIM8, VPS11, ANXA7, EXOC8, MAP2K1, STAM, EIF2S1, DAPK1, ABL1, TOMM70, TMBIM6, MTMR14, BAD, RPS6KB1, LAMP1, BNIP1, TBC1D14, UBQLN1, ATG16L1, TM9SF1, MAP1LC3B, IRS1, MTOR, EXOC7, STK11, LAMP2, TSG101, EIF2AK3, SCFD1, BNIP3L, EIF4G1, PIK3R2, VPS51, WDR6, SNX5, QSOX1, UVRAG, GABARAPL2, TSC1, RAB1A, LAMTOR3, ATP6V1B2, SIRT2, PIK3CD, CHMP3, VPS16, NEDD4, CTSD, GABARAPL1, AKT1, AMBRA1, CAPN1, MAPK9, LAMTOR5, RPTOR, KDM4A, UBA52, PACS2, BNIP3, PIK3C3, VDAC1, STX12, ATP6V1E1, RRAS2, SRPX, ATP6V0E2, BECN1, WDR45B, CASP3, SMCR8, GAPDH, TP53INP1, EXOC1, HTT, WIPI2, MTCL2, FNBP1L, LAMTOR2, PAFAH1B2, VPS33A, RRAGC, RAB24, LRSAM1, ATG9A, CLEC16A, VPS26B, NRBP2, ATG14, ATM, ATG10, HMOX1, DYNLL2, ZKSCAN3, PRKACB, TRIM13, VTA1, PRKACA, CTSL, PARK7, VPS4A, DAP, PDPK1, TICAM1, SNX6, ERN1, CHMP2B, RHEB, RPS27A, LARP1, ATG7, NPRL3, MTM1, NRBF2, CHMP4B, PRKAA1, IKBKG, ARSB, PSEN1, EMC6, BCL2L1, HDAC6, TBC1D12, MVB12A, PLK2, VPS39, TBC1D17, LAMTOR4, PRKCD, WDR24, MTDH, MTMR3, MAPT, RAF1, SESN2, DYNLL1, HRAS, RAB3GAP1, TRAF6, MET, HIF1A, VPS36, ATP6V0A2, SMURF1, MAP3K7, RAB1B, SNAPIN, DEPDC5, CHMP7, MFSD8, RNF185, VMP1, PINK1, NPRL2, ATG4D, RPN2, TPCN1, TFEB, PRKD1, EPM2A, VCP, TPCN2, RAB12, TOMM40, EI24, ILRUN, NBR1, MLST8, RNF41, FLCN, TRIM21, PIK3CB, RRAGB, VPS25, CTSB, TRIM65, DRAM2, FEZ2, TLK2, IFI16, PIK3R3, RALB, SUPT5H, ENTPD4, MAPK8, SNF8, TMEM230, C19orf12, ATG4B, RNF5, SUPT20H, ATG2A, IFT20, ABL2, TOMM7, DAPK3, CHMP6, STAM2, ATP6V1C1, SNAP29, ATP6V1D, ATP6V1C2, ULK1, SH3BP4, PIM2, MAP2K2, HERC1, UCHL1, MFN2, RRAGA, TCIRG1, ATP6V1G1, ADRB2, PPP2CB, ZFYVE1, AKT1S1, ITGB4, LAMTOR1, TOLLIP, POLDIP2, LIX1L, TMEM208, IGBP1, VPS26A, WDR45, PLEKHF1, PIP4K2B, EPG5, PSAP, PLEKHM1, ULK3, TP53, GSK3B, ATP6V0A1, ATG13, HSPB1, USP33, CAMKK2, TOMM20, SIRT1, STBD1, BOK, MFN1, CHMP4A, OSBPL7, UBC, MAPK3, PIK3R4, PRKAB2, VPS37A, RAB7A, RUBCN, EXOC4, PPP2CA, ATP6V1H, PRKAG2, SQSTM1, CDKN1B, VPS18, ATG5, OPTN, TBC1D25, MCL1, ATG3, ATP6V0E1, EP300, WASHC1, UBB, CALCOCO2, GOLGA2, IFT88, RAB3GAP2, IGF1R, CHMP2A, ATP6V0B, CAPNS1, FYCO1, RAB5A, ATP6V1A, HMGB1, TBC1D5, ATG16L2, ATP13A2, TOMM5, MTMR4, HGS, PRKAG1, TMEM59, SH3GLB1, DRAM1, CDK5, PIP4K2A, LZTS1, ATG101, VTI1A, VPS35, RPS6KB2, EVA1A, UBQLN4, WIPI1, VPS41, GBA1, TRIM5, RRAS, ATP6V0D1, CDKN2D, CISD2, PHF23, MCOLN1, TSC2, TP53INP2, ZC3H12A, CTSV, KRAS, MTERF3, WAC, ATG4A, USP10, MTCL1, USP13, VPS37C, EIF4G2, TBK1, PIKFYVE, TAB2, RB1CC1, AKT2, KAT8
Column: aging-13-203448-s010.xlsx-autophagy-assoc-Gene
Caption: involved in several mostly affected KEGG pathways. For a more detailed info, see the **Supplementary Table 9**

Genes (82): CREB3L1, TSC1, HMGCR, EIF4EBP1, PIK3R1, MAP3K7, CREB3, PPP2R5C, STK11, RAB8A, FASN, PPP2R5A, PIK3CB, ULK1, IGF1R, STRADB, ADIPOR1, RPS6KB1, PPP2R2B, AKT1S1, CPT1B, RAB2A, CRTC2, CREB1, RAB11B, CAB39, PPP2R5D, RAB10, PRKAG2, ACACA, SIRT1, PDPK1, CCNA1, PPP2CA, CAMKK2, PIK3R2, PRKAB2, PPP2R5B, PRKAG1, ACACB, CREB5, SREBF1, CREB3L4, PPP2R2A, PFKFB4, PCK2, CPT1A, PFKL, CAB39L, PRKAA1, RHEB, PPP2R3B, PRKAB1, PFKM, TBC1D1, SCD, PFKFB3, PPP2R1A, PIK3CD, PIK3R3, CCNA2, PPP2R2D, RPTOR, RPS6KB2, P3R3URF-PIK3R3, IRS1, PFKP, EEF2, PPP2R3C, G6PC3, GYS1, CCND1, TSC2, SCD5, MTOR, AKT2, PPP2CB, FOXO3, ADIPOR2, CREB3L2, PPP2R3A, AKT1
Column: aging-13-203448-s010.xlsx-AMPK_pathway-Gene_ID
Caption: involved in several mostly affected KEGG pathways. For a more detailed info, see the **Supplementary Table 9**

Genes (81): ADIPOR1, PRKAB2, PFKL, RPS6KB1, CAMKK2, CREB1, PRKAG2, GYS1, ADIPOR2, SREBF1, MTOR, FOXO3, PPP2R5C, PPP2R3C, CREB3L4, G6PC3, PFKP, ACACA, MAP3K7, PRKAB1, PDPK1, TBC1D1, CRTC2, TSC2, IRS1, CREB3, EEF2, PFKFB3, PPP2R3A, PPP2R3B, PFKM, PPP2R1A, TSC1, RHEB, PRKAA1, PIK3R1, PCK2, CAB39, CAB39L, PPP2R2D, PIK3CB, PRKAG1, CREB3L2, AKT1S1, PIK3CD, CPT1A, CREB5, RAB2A, RPTOR, IGF1R, HMGCR, PPP2R5A, PPP2R2A, ULK1, STRADB, PPP2CB, EIF4EBP1, SIRT1, RAB8A, PPP2R2B, CREB3L1, CCNA2, PPP2CA, SCD5, SCD, PIK3R2, RPS6KB2, PIK3R3, ACACB, PPP2R5B, FASN, CCNA1, RAB11B, STK11, AKT1, PPP2R5D, RAB10, PFKFB4, CPT1B, CCND1, AKT2
Column: aging-13-203448-s010.xlsx-AMPK_pathway-Gene
Caption: involved in several mostly affected KEGG pathways. For a more detailed info, see the **Supplementary Table 9**

Paper: PMC8436938 (part 2 of 3)
